Paper: PMC7798235
Gene lists read by software from the paper's tables and supplementary files (Rummagene). Names were converted to human gene symbols, whatever the organism studied; row order is not kept.

Column: 13040_2020_Article_232.nxml--Gene_symbol
Caption: compared to the original ligands of target protein. As LibDock Scores displayed in Table **3**  The LibDock Scores of 8 core targets and their interacting compoundsSRCMOL002464MOL002501MOL002467MOL000358MOL002514MOL000359PIK3R1TP53HSP90AA1MAPK8JAK2CASP3ERBB2
Genes (33): ABL1, AKT1, AR, AURKA, CASP3, CDK1, CDK2, EGFR, ERBB2, ESR1, GSK3B, HSP90AA1, IGF1R, JAK1, JAK2, JAK3, JUN, MAPK14, MAPK3, MAPK8, MDM2, NR3C1, PIK3CA, PIK3CB, PIK3R1, PRKCA, PRKCD, PRKCZ, PTK2, RELA, SRC, STAT3, TP53

Column: 13040_2020_Article_232.nxml--Target
Genes (8): CASP3, ERBB2, HSP90AA1, JAK2, MAPK8, PIK3R1, SRC, TP53
